Paper: PMC9427291
Source: Rummagene, which extracts columns of genes from supplementary tables. Genes are given as human symbols even where the study used another organism, and not in the table's order.

Column: 1829528.f1.docx-0-Differentially_Expressed_Genes
Caption: Supplementary Figure 1: Kaplan-Meier curves indicating the effects of m6A methylation genes on the overall survival in patients with LUAD. Supplementary Figure 2: genes that belonged to DEGs in clusters 1 and 2 and were listed in ImmPort and InnateDB with the threshold set on p value < 0.05 and |logFC| > 0.5. Supplementary Figure 3: the expression of m6A methylation genes in patients with high and low risk score. Supplementary Figure 4: the correction curve of the prediction model. Supplementary Figure 5: the expression of EIF3 subunits in LUAD patents and controls. Supplementary Figure 6: the expression of EIF3 subunits in different stages. Supplementary Figure 7: Kaplan-Meier curves indicating the effects of EIF3 subunits expression on the overall survival in patients with LUAD. Supplementary Figure 8: correlations between EIF3 subunits and 29 immune characters. Supplementary Figure 9: the expression of EIF3 subunits in immunity-high and -low group. Supplementary Figure 10: the expression of EIF3 subunits in immunity-high and -low group. Supplementary Figure 11: univariate Cox regression analysis for assessing the effects of EIF3 subunits on the prognosis of LUAD. Supplementary Table 1: genes that belonged to DEGs in clusters 1 and 2 and were listed in ImmPort and InnateDB with the threshold set on p value < 0.05 and |logFC| > 0.5  Click here for additional data file
Genes (310): ACKR1, ADRB2, AGER, AGRP, AGT, AGTR1, AGTR2, ALB, AMH, ANGPT1, APOA1, APOH, APOM, AQP3, AR, AVPR1A, AZGP1, AZU1, BIRC5, BMP2, BMP3, BMP7, BMX, BTK, C3, C4BPA, C6, C7, C8A, C8B, C8G, CALCB, CALCRL, CAMP, CARD18, CAT, CCK, CCL13, CCL14, CCL17, CCL19, CCL23, CCNA2, CCRL2, CD1A, CD1B, CD1C, CD1E, CD22, CD300LF, CD37, CD4, CD63, CD74, CD79B, CD81, CDKN2A, CEACAM8, CER1, CFP, CFTR, CGA, CGB5, CHGA, CHGB, CHIT1, CMA1, COLEC12, CR2, CRH, CRIPTO, CSF3, CST4, CTSD, CTSE, CTSG, CTSH, CX3CR1, CXCL11, CXCL13, CXCL14, CXCL16, CXCL5, CXCR1, CXCR2, DCN, DEFA5, DEFA6, DEFB1, DES, DMBT1, DUOX1, DUOX2, DUSP1, E2F1, EDN3, EDNRB, EGFR, ELANE, ELN, EPGN, EREG, ESR1, F11, F2RL2, FAM3D, FANCC, FCGRT, FCN1, FCN3, FGF10, FGF12, FGF18, FGF20, FGF3, FGF4, FGFR2, FGFR3, FGR, FOS, FOXA2, FPR1, GAL, GALP, GATA6, GCG, GDF10, GDF15, GDF6, GDNF, GKN1, GLI1, GLP1R, GLP2R, GMFG, GNLY, GNRH2, GNRHR, GRP, HLA-DMA, HLA-DMB, HLA-DOA, HLA-DPA1, HLA-DPB1, HLA-DQA1, HLA-DQB1, HLA-DRA, HLA-DRB1, HLA-DRB5, HLA-G, HMGB2, HOXA9, HP, HRG, HSPA2, HSPA6, HTR3B, HTR3C, IDO1, IFNE, IFNG, IFNGR1, IFNK, IFRD1, IL11, IL12RB2, IL13RA2, IL17RD, IL17RE, IL19, IL22RA2, IL33, IL34, IL5RA, INHA, INHBE, INS, INSL6, IRF8, ITGB3, KCNH2, KCNJ8, KIR2DL1, KIR3DL2, KLK1, KNG1, LEP, LGALS3, LGALS4, LILRA4, LRRK2, LST1, LTB, LTBP2, LY86, LYZ, MAPT, MARCO, MC2R, MIA, MMP7, MSR1, MSTN, NCR3, NDP, NGFR, NLRP11, NLRP5, NLRP7, NOS1, NPPA, NPPC, NPR1, NPY, NR0B2, NR1H4, NR1I2, NR3C2, NR4A1, NR4A3, NR5A1, NRG4, NTS, OGN, OPRD1, ORM1, OSM, P2RY14, PACSIN1, PCSK2, PF4, PGC, PGLYRP3, PLA2G2A, PLK1, PMAIP1, PPBP, PRKDC, PRL, PROK1, PTGDS, PTGER3, PTGFR, PTH1R, PTN, PYCARD, PYY, REG1A, RETN, RFTN1, RNASE7, ROBO2, S100A6, S100A9, S1PR1, SAA1, SCARF1, SCG2, SCGB3A1, SCTR, SEMA3A, SEMA3B, SEMA4A, SEMA5B, SFTPA2, SFTPD, SIGLEC7, SIGLEC8, SKP2, SLC22A3, SOCS2, SPINK5, STC1, STC2, STING1, TAC1, TFR2, TG, TIPE2, TLR10, TLR2, TMPRSS6, TNF, TNFRSF10C, TNFRSF13B, TNFSF12, TNFSF13, TPSB2, TPT1, TRAIP, TREM2, TREML2, TRH, TRIM36, TRIM45, TRIM58, TRIM71, TRIM9, TSC22D3, TSHR, TYROBP, UCHL1, VAV3, VEGFC, VGF, VIPR1, VTN, WDR62, WFDC12, ZBTB16
